Source: Rummagene, which extracts columns of genes from supplementary tables. Genes are given as human symbols even where the study used another organism, and not in the table's order.

Genes (7): BGLAP, ABCB6, MID1, EWSR1, CS, UBC, QPCT
Column: main.nxml--Tumor_type
Caption: identified 23 cases with primary bone tumors and tumor like lesion involvement of ulna (**Table 1**)  Demographical data of the patients in this study. Abbreviations used to indicate tumor types; ABC: Aneurysmal bone cyst, GCT: Giant cell tumor of bone, UBC: Unicameral bone cyst, CS: Chondrosarcoma, OC: Osteochondroma, IOGC: Intraosseous ganglion cyst, EWS: Ewing sarcoma, EC: Enchondroma, OS: OsteaosarcomaABCGCT of BoneUBCCSOCIOGCEWSECOS

Paper: PMC6424703
